Paper: PMC7979613
Gene lists read by software from the paper's tables and supplementary files (Rummagene). Names were converted to human gene symbols, whatever the organism studied; row order is not kept.

Column: 262_2020_Article_2748.nxml--gene
Caption: Increased expression levels of AURKA [**2**]  Inverse correlation between AURKB expression and T-cell infiltration markersCD3ECD4CD8ALCKPDCD1IFNG
Genes (6): PDCD1, LCK, IFNG, CD3E, CD8A, CD4
